Paper: PMC9578705
Source: Rummagene, which extracts columns of genes from supplementary tables. Genes are given as human symbols even where the study used another organism, and not in the table's order.

Column: elife-63332-supp1.docx-0-protein
Caption: Gene and protein sequence information.Accession numbers for sequences used in phylogenetic analysis shown in Figure 1B. Amino acid alignment used in phylogenetic analysis shown in Figure 1B. Supplementary sequences
Genes (6): FAIM2, GHITM, GRINA, TMBIM1, TMBIM4, TMBIM6
